Paper: PMC8113569
Source: Rummagene, which extracts columns of genes from supplementary tables. Genes are given as human symbols even where the study used another organism, and not in the table's order.

Column: 41467_2021_23003_MOESM4_ESM.xlsx-Supplementary_Fig_1-Supplementary_Fig_1a
Genes (17): IL6, MAVS, PARP1, PARP10, PARP11, PARP12, PARP14, PARP15, PARP16, PARP2, PARP3, PARP4, PARP6, PARP8, PARP9, TIPARP, ZC3HAV1
